Paper: PMC9579169
Source: Rummagene, which extracts columns of genes from supplementary tables. Genes are given as human symbols even where the study used another organism, and not in the table's order.

Column: 41598_2022_Article_20723.nxml--Target_gene
Caption: and immunity in the duodenum, jejunum and ileum of piglets are presented in Table **7**  The effects of maternal dietary supplementation on the expression of nutrient transporter, immune marker and tight junction genes in piglet’s duodenum, jejunum and ileum (least square means with their standard errors)Duodenum*Nutrient transportersFABP2SLC2A1SLC2A5SLC1A4Tight junctions and immune markersMUC2IL6TNFTGFBJejunum*SLC15A1SGLT1SLC16ASLC5A8SLC2A2IL10CXCL8Ileum*
Genes (15): ACTB, B2M, CXCL8, FABP2, GAPDH, IFNG, IL10, IL17A, IL6, MUC1, MUC2, PPIA, SLC1A4, TGFB1, TNF

Column: 41598_2022_Article_20723.nxml--Unnamed_0
Genes (14): CXCL8, FABP2, IL10, IL6, MUC2, SLC15A1, SLC1A4, SLC2A1, SLC2A2, SLC2A5, SLC5A1, SLC5A8, TGFB1, TNF
